Gene lists read by software from the paper's tables and supplementary files (Rummagene). Names were converted to human gene symbols, whatever the organism studied; row order is not kept.

Genes (322): ABCA1, ABCB6, ABHD3, ABHD4, ADAMTS1, ADGRB3, ADGRD1, ADGRG2, AGMO, ALDH18A1, AMER1, ANK3, ANKRD50, ANO3, AQP7, ARRDC2, ASB11, ASGR1, ATP7A, ATXN1, B4GALNT2, B4GALT6, BBS7, BCL9L, BCLAF3, BCS1L, BDNF, BLNK, BPHL, BRWD3, BTG2, C1QTNF3, CADM3, CALML5, CAV1, CBLN1, CC2D2A, CCDC160, CCDC172, CCL17, CCS, CCSAP, CCT5, CD226, CD38, CDKL5, CERS3, CHI3L2, CHIC1, CHL1, CIST1, CLDN1, CLDN9, CMC4, CNGA3, COL18A1, COPG2, COX7B, CPVL, CSTF2, CT83, CUL4B, CYB5R3, CYP19A1, DDX53, DIAPH2, DIP2A, DMRT2, DMXL2, DNAJB4, DNLZ, DNPEP, DOP1A, DPEP3, DUSP21, DYNC2I2, DYRK3, ECI2, EGF, EHBP1, ELF4, ELL2, ENO3, ENOX2, ENPP3, EREG, ERMARD, ERMP1, ETV3, FAM135A, FANCB, FASTK, FBXO47, FKBP9, FLACC1, FLNA, FMR1, FRK, FRRS1, FST, FTSJ1, GABRA5, GCNT3, GHDC, GID8, GLB1L2, GRIPAP1, GUCY1A1, HDHD5, HERC1, HINT2, HOPX, HS3ST1, HSPA1A, HVCN1, HYAL1, ID3, IER3, IL1RAPL2, ING4, INHBA, KCNH7, KCTD1, KDM6A, KIAA0319, KIF21B, KIF2B, KLHL4, KLK7, L3MBTL3, LAD1, LCN2, LGALS3BP, LGALS9, LMAN2, LRATD1, LRRC66, LRRC72, LY6G6C, MAGED2, MAGEH1, MANBAL, MAPK13, MARS1, ME2, MED12L, MEIS2, METTL27, MGST2, MOGAT1, MOSPD3, MPPED2, MRI1, MSANTD3, MTARC1, MUC13, N4BP2, NDP, NDUFV1, NLRC5, NMT2, NNAT, NOSTRIN, NRK, NT5DC2, NTNG1, NUBP2, NUDT8, NXT2, OCRL, OFD1, OSCP1, OVGP1, PACC1, PAG1, PANX1, PATE1, PCDH7, PCK2, PCLAF, PEX5L, PHF8, PHLDA2, PIGT, PIMREG, PIN1, PLA2G7, PLD1, PLD5, PLXDC2, PNMA1, POMT2, PPP1R9A, PPP2R3A, PRDM14, PREPL, PRICKLE3, PRKAG2, PRNP, PRPS2, PRRT1B, PTGS2, PTK2B, PXDN, PYCR1, PYCR2, PYCR3, QSOX1, R3HDML, RABGGTA, RABL2B, RADX, RALGAPA1, RAPH1, RASGRP1, RBBP9, RBM41, RBP1, RELL1, RENBP, RGCC, RHBG, RHOB, RICTOR, RNF17, RNF183, RORA, RPA4, RPS6KA3, RPS6KA6, RPUSD4, RRAD, RREB1, S100A13, S100A3, S100A5, SAMSN1, SCIN, SCML2, SGMS2, SH3PXD2A, SHMT2, SHOC1, SHTN1, SIN3A, SLC13A2, SLC16A11, SLC25A14, SLC28A1, SLC36A2, SLC43A3, SLC5A5, SLCO4C1, SLCO6A1, SLITRK6, SMAD7, SMARCA1, SNX25, SNX5, SOS1, SOX21, SPIN2A, SRPX2, STC1, STEAP4, STIM2, STK39, SUGCT, SULT1B1, TAB3, TAF1, TAFAZZIN, TAT, TBC1D25, TENT5A, TEX101, TEX13D, TGFBR2, TIFA, TIMM17A, TLCD3A, TMEM116, TMEM131, TMEM35A, TMPRSS4, TNNC1, TNNI3K, TPGS1, TPH1, TRMT2B, TRPM8, TRPV3, TSHZ1, TSPAN7, TSPYL2, TSR3, TTC23, TTN, TUBA3E, TXLNB, UPF3A, UPK1A, UPK3BL2, UPRT, USP31, USPL1, UTP14A, VGLL3, VPS13C, VPS8, WARS1, WDR18, WDR72, XKRX, YEATS2, ZBBX, ZDHHC2, ZDHHC23, ZFP62, ZNF19, ZNF711, ZRSR2
Column: 13578_2025_1459_MOESM19_ESM.xlsx-Sheet1-DEGs

Genes (690): A4GALT, ABCC5, ABHD12B, ABHD18, ABI1, ACAD9, ADAT2, ADGRG6, AGPS, AIFM2, AKAP8L, ALDH5A1, ALG3, ALKBH1, ALKBH7, AMD1, ANAPC15, ANAPC16, ANAPC7, ANKRD11, ANKZF1, ANXA2, ANXA3, ANXA8L1, AOPEP, AP1S2, AP5M1, APIP, APMAP, APPBP2, ARAF, ARFGAP3, ARFIP1, ARFRP1, ARHGAP5, ARHGEF16, ARIH2, ARL13B, ARL6IP4, ASB3, ASCC1, ASPH, ATE1, ATP1B3, ATP6V0E1, ATP6V1B1, ATP6V1G3, ATP6V1H, ATXN2, AURKAIP1, AZI2, BARD1, BCAS4, BCLAF1, BFAR, BIRC6, BPIFA1, BRD8, BRI3BP, BRIX1, BRMS1, BSPRY, BTBD1, BTF3, BTRC, CA9, CAB39L, CALD1, CALM2, CAMK1, CAMK2G, CAMTA1, CAP1, CCAR1, CCAR2, CCDC15, CCDC18, CCDC66, CCDC68, CCNB3, CCP110, CCSER2, CCT4, CD81, CD9, CDC14B, CDC16, CDC40, CDC45, CDC50A, CDK16, CDV3, CENATAC, CENPF, CENPL, CENPM, CENPQ, CENPT, CEP135, CEP19, CEP20, CEP350, CEP63, CEP78, CFAP20DC, CFAP410, CHAF1A, CHCHD7, CHD6, CHMP2A, CHTF18, CIAO2A, CIBAR1, CLCC1, CLEC4E, CLIC1, CLK4, CLPX, CMC1, CNEP1R1, CNN2, CNOT10, COA8, COG4, COMMD3, COMTD1, COPE, COPS2, COPS4, COX14, COX17, COX5A, COX6C, COX7B2, CPAP, CRCP, CSNK2A2, CSRP2, CTSV, CTTN, CWC15, CWF19L1, CXXC1, CYP2S1, CYRIB, CZIB, DAB2, DBF4, DBNL, DCAF5, DCTN4, DDRGK1, DDX50, DDX54, DEGS2, DENND10, DERA, DERL2, DGUOK, DHCR7, DHDDS, DIS3, DISP1, DNAAF10, DNAJC24, DNASE2, DNMT3A, DNTTIP2, DPPA2, DPPA3, DRAM2, DRC8, DTWD1, DUS1L, DUSP11, E2F7, ECD, EDEM2, EEF1AKMT1, EEF1B2, EFNA4, EIF2B4, EIF2D, EIF6, ELOB, ELOC, EPB41, EPS15L1, ESRP1, ETHE1, EXOC7, EXOSC7, EZR, FAM133B, FAM161A, FAM221A, FAM3A, FAM3C, FAR1, FBL, FBXO25, FEZ2, FIP1L1, FKBP11, FKBP15, FNBP1L, FOXRED1, FTH1, FXYD4, FYB1, FZD3, GADD45B, GALT, GAS7, GCLC, GDE1, GET3, GIN1, GK5, GMCL1, GOLGA5, GPHA2, GPRC5C, GRPEL2, GTF2A2, GUF1, H2AZ1, HAGHL, HDAC1, HEATR1, HEATR6, HERPUD2, HLCS, HNRNPA2B1, HNRNPC, HNRNPM, HOOK3, HP1BP3, HSD17B11, HSD17B14, HSD17B7, HSPD1, HYPK, IDE, IFRD1, IFT27, IFT52, IFTAP, ILKAP, IMMP1L, INIP, INO80D, INPP5F, INTS10, INTS9, IPO8, IQCB1, IQGAP2, ISCA1, ITGB3BP, ITPA, IVNS1ABP, KATNA1, KATNAL2, KIF20A, KIF2C, KIF9, KIFBP, KLHL35, KNTC1, KRT8, KTN1, KYAT1, KYAT3, LAMTOR3, LAMTOR4, LARS1, LAS1L, LCMT1, LEMD2, LNPK, LRIG2, LRRC28, LRRC51, LRRFIP1, LRRFIP2, LSM11, LSM3, LTO1, LYPLA2, MAEL, MAP3K7, MAP4, MAPDA, MAPKAP1, MAPKAPK5, MAPRE1, MAT2B, MBTPS2, MDP1, MED6, METTL17, METTL5, MFF, MIA3, MICOS13, MIER1, MIS18BP1, MIX23, MKNK1, MMAB, MMADHC, MOCOS, MORC3, MPC1, MPHOSPH8, MPRIP, MPV17, MRAS, MRNIP, MRPL39, MRPS26, MRPS33, MRS2, MTARC2, MTBP, MTF2, MTFR1L, MTHFD2, MTIF2, MTMR11, MTMR2, MTPAP, MTREX, MTRF1L, MUC20, MYL5, MYL6, MYL7, MYNN, MYO1B, N4BP2L1, NAE1, NAGA, NAMPT, NAP1L1, NARS2, NAXD, NCAPH, NCSTN, NDUFAF1, NDUFB2, NDUFB9, NECTIN2, NEIL1, NEIL3, NEK3, NELFE, NEMP1, NEU1, NFX1, NHERF1, NHLRC3, NMB, NOL3, NOP2, NOP58, NPC1, NPM1, NSD1, NSMCE1, NSRP1, NSUN5, NT5C3B, NUB1, NUDC, NUDT16L1, NUDT17, NUF2, NUMB, NUP85, NUSAP1, ODC1, ODF2L, ORC4, ORC6, OSTF1, PALS1, PARD3, PARG, PARK7, PARP14, PAXBP1, PAXX, PCED1A, PCYT2, PDCD10, PDCD2, PDCD5, PDCD6, PDCD6IP, PDIA6, PDLIM7, PDSS1, PFKFB4, PHACTR4, PHF10, PHKG2, PIAS2, PIGH, PIGS, PIK3R4, PKP4, PLEKHA8, PLEKHF2, PLPP5, PLS1, PNPLA4, PNPLA8, PNPT1, POLE2, POLR1H, POMP, PON2, PORCN, PPCDC, PPFIBP2, PPHLN1, PPIA, PPIB, PPIL4, PPP1CA, PPP1R14B, PPP1R14D, PPP3CC, PPP6R2, PPP6R3, PRADC1, PRC1, PRDX1, PRDX2, PREB, PRIMPOL, PRKRA, PRMT2, PRODH, PRPF18, PRPF6, PRR14, PRSS8, PRXL2B, PSEN1, PSMA7, PSME1, PTCD3, PTGR1, PTPN13, PTS, QRSL1, QTMAN, R3HCC1, RAB11A, RAB24, RAB30, RABAC1, RABEP1, RAD1, RAD50, RAD51B, RAD54B, RAP1A, RAP1B, RARS2, RASAL2, RASSF7, RBBP8, RBIS, RBM22, RBM39, RBM44, RBM4B, RBMS1, RBMS2, RCC1L, RCE1, RCN2, RECQL, RELCH, RESF1, RFC1, RGS22, RIMKLB, RIPK2, RNF167, RNF181, RNF4, RNH1, RP9, RPAP2, RPIA, RPP30, RPRD1A, RPS19BP1, RPS2, RPS21, RPS25, RPS27, RPS9, RPSA, RTP3, RWDD2B, RWDD3, S100PBP, SARNP, SCAF11, SCML4, SCO1, SCP2, SDHAF3, SDHD, SEC13, SEC22A, SEC23B, SEH1L, SELENOK, SELENOS, SEPTIN4, SERPINB6, SETD4, SETD6, SETD9, SFSWAP, SFXN4, SGTA, SHOC2, SIRT7, SLC17A5, SLC2A1, SLC30A9, SLC35D1, SLC66A1, SLC71A1, SLF1, SLMAP, SLTM, SMAGP, SMAP1, SMARCA4, SMC4, SMPD2, SNAP47, SNAPC2, SNF8, SNRPE, SNRPG, SNX1, SNX13, SNX22, SOAT1, SORBS1, SPATA22, SPIDR, SPPL2A, SPRING1, SPTLC1, SRA1, SRP72, SRPK1, SRPK2, SRSF10, SRSF12, SSB, STARD3NL, STN1, STPG1, STX2, STX8, STXBP3, STYX, SUMO2, SUZ12, SVIL, SWT1, SYNGR1, TACC3, TAF12, TAF1D, TAF5, TAF9, TAOK3, TBC1D1, TBC1D14, TBC1D7, TBCB, TBL2, TC2N, TCTN1, TDRD3, TDRKH, TEX30, TFDP2, TFG, THAP5, TIA1, TINF2, TJP1, TM2D1, TM6SF2, TMC4, TMEM139, TMEM144, TMEM147, TMEM161B, TMEM183A, TMEM219, TMEM38B, TMEM41B, TMEM62, TMF1, TMPO, TMSB10, TNFRSF12A, TOP2B, TOP6BL, TOR2A, TP53BP1, TP53I3, TPD52L2, TRA2B, TRAF6, TRIM37, TRMO, TRMT13, TRMT1L, TRMT5, TRNT1, TRPV2, TSACC, TSEN54, TSPAN15, TUBGCP6, TXNDC17, UBAC1, UBE2D3, UBE2E3, UBL5, UBLCP1, UBTF, UCHL3, UEVLD, UFSP2, UQCC5, URB2, USP16, USP34, USP4, UTP25, VAC14, VAMP4, VPS26A, VPS45, WBP11, WDR13, WDR47, WSB1, WTAP, WWC2, XPA, XRCC2, YBEY, YPEL3, YTHDF3, YWHAQ, ZC3H14, ZDHHC16, ZDHHC3, ZMYM5, ZMYND11, ZNF148, ZNF215, ZNF454, ZNF512, ZNF599, ZNF654, ZNF677, ZNF77, ZNF829, ZNHIT3, ZWILCH, ZZZ3
Column: 13578_2025_1459_MOESM19_ESM.xlsx-Sheet1-AS_genes

Genes (428): ABCB7, ABHD11, ACOT13, ACP1, ACP6, ACTA1, ADAM20, ADAT1, ADIPOR2, ADK, ADRM1, AKIRIN1, ANKRD45, ARL10, ART4, ATF7IP2, ATG4A, ATP5F1C, ATP5F1D, ATP5IF1, ATP5MC1, ATP5MG, ATP5PB, ATP5PD, ATP5PF, ATP5PO, ATP6AP1, BANF1, BCO2, BDP1, BECN1, BICD2, BLOC1S6, BOLA2B, BUD31, C1GALT1, C1QBP, CACYBP, CALM3, CASP3, CBX3, CCNA2, CCNB1, CCNDBP1, CCNF, CCNG1, CCT7, CD24, CD2AP, CD46, CD48, CDC42, CDC5L, CDC73, CENPH, CHCHD3, CIAO1, CLIC4, CLK3, CLN8, CLPP, COMMD6, COPS3, COPZ1, COX4I1, COX5B, COX7A2L, CRELD2, CUEDC2, DBI, DCAF6, DCTN2, DCTN3, DCTPP1, DDX47, DMD, DNAI1, DNAJC2, DNAJC8, DNAJC9, DPPA4, DRG1, DSG3, E2F5, ECE2, EEF2KMT, EFCAB11, EIF1AD, EIF2B2, EIF4A2, EIF4E, EIF4H, EIF5, ELF5, ELOVL1, ELP5, EMG1, ENPP1, EPCAM, ERBIN, ERH, ERO1A, ETFA, ETFB, EXOC6B, F8A1, FARSB, FAT1, FAU, FCF1, FCHSD2, FDX1, FKBP1B, FLYWCH2, FREM1, FYRD1, GART, GATA3, GATAD1, GEMIN7, GKAP1, GLE1, GLOD4, GLRX2, GNAS, GNG10, GNPNAT1, GOLM2, GOPC, GORAB, GOSR2, GOT1, GPKOW, GPX8, GRPEL1, GSTA4, GTF2E2, H2AZ2, HAUS2, HDDC3, HIKESHI, HSH2D, HSPA8, HSPE1, IDH3G, IFT22, IGBP1, IGSF5, IKBIP, IL18, ILF2, IMP3, INO80C, IPO7, ISOC2, ITGB1BP1, KARS1, KGD4, KLHDC8B, KRTCAP3, KTI12, LAMTOR2, LEPROT, LMAN1, LOXL2, LSM7, MAK16, MAPK6, MCAM, MCL1, MED10, MED19, MED29, MED31, METAP2, METTL2A, MGA, MIPEP, MLX, MPHOSPH10, MRPL11, MRPL13, MRPL15, MRPL18, MRPL21, MRPL23, MRPL34, MRPL37, MRPL42, MRPL45, MRPL46, MRPL52, MRPL57, MRPL58, MRPS10, MRPS11, MRPS12, MRPS15, MRPS18B, MRPS21, MRPS25, MRPS30, MRPS7, MRTO4, MTFP1, MTHFD2L, MTX1, MUC21, MYEF2, MYOF, MYOM1, NAA60, NAALAD2, NCBP2, NDE1, NDFIP2, NDUFA10, NDUFA11, NDUFA12, NDUFA13, NDUFA8, NDUFA9, NDUFAF8, NDUFB7, NDUFC1, NDUFS3, NDUFS6, NDUFS7, NDUFV2, NFKBIB, NFU1, NFYC, NHEJ1, NME1, NPL, NUDT1, NUP58, NUTF2, OIP5, OTUB1, OTUD7B, PA2G4, PAAF1, PAFAH1B2, PAICS, PAPOLA, PBDC1, PCCB, PCGF6, PCID2, PDZD11, PEBP1, PET100, PFDN2, PFKFB3, PGAM1, PHF14, PHGR1, PHKB, PKN2, POLB, POLR2E, POLR2G, POLR2I, POP7, PPP1R15B, PPP4R3C, PRKCA, PRP4K, PRRC2C, PRSS16, PSMB1, PSMB4, PSMB6, PSMB9, PSMC4, PSMD13, PSMD14, PSMD8, PYY, QARS1, RABIF, RACK1, RAE1, RALGAPB, RANBP1, RBBP7, RBM10, RBM48, REXO2, RFC3, RFC5, RMI2, RNF103, RP2, RPL10A, RPL12, RPL14, RPL15, RPL18A, RPL19, RPL23A, RPL24, RPL26, RPL27, RPL29, RPL3, RPL32, RPL34, RPL35, RPL37, RPL37A, RPL6, RPL7, RPL8, RPL9, RPLP2, RPP14, RPS10, RPS13, RPS15, RPS15A, RPS16, RPS17, RPS19, RPS4X, RPS5, RPS6, RPS7, RPS8, RSPO3, RTF1, RTF2, SAP18, SDHAF2, SDHB, SEC14L1, SELENOH, SEPTIN7, SIRPA, SKA3, SLC20A1, SLC25A3, SLC35B1, SLC35F4, SLC38A11, SLC7A6OS, SLC9C1, SLITRK2, SLK, SMC6, SMDT1, SMIM12, SMTN, SNRNP40, SNRPA1, SNRPB, SNRPC, SNRPD3, SNX10, SNX18, SOCS4, SPAG7, SPC24, SPRYD4, SRFBP1, SRP9, SSR1, ST13, STAG1, STOML2, STRN, SURF2, SYAP1, SYCE1L, SYT5, THOC1, TIGAR, TIMM10, TIMM17B, TMED4, TMEM170A, TMEM208, TMEM223, TMEM267, TMEM41A, TMX2, TPP1, TRAPPC1, TRAPPC4, TRMT112, TRNAU1AP, TRRAP, TSR2, TTC21B, TUBG1, TWF1, TXN2, U2AF1, UBA5, UBE2C, UBE2J1, UBE2L3, UBE2N, UBE2V1, UBL7, UBR3, UGP2, UQCC3, UQCR11, UQCRQ, USE1, USP15, USP7, VAMP7, VDAC1, VDAC2, VMA12, VPS28, WDR53, YBX1, YIPF1, ZFP42, ZMAT2, ZNF200, ZNF280B, ZNF45, ZSWIM6
Column: 13578_2025_1459_MOESM19_ESM.xlsx-Sheet1-Sex-biased_isoform_related_genes

Genes (19): ATF7IP, CMKLR2, CPM, FRMD8, GPANK1, HERC2, HUWE1, KANSL3, MBNL3, METAP1D, MYG1, PLAAT1, RHEBL1, RRAGB, SLC25A26, TARBP2, TMEM164, TPD52L1, UPF3B
Column: 13578_2025_1459_MOESM19_ESM.xlsx-Sheet1-Overlap_between_DEGs_and_AS_genes

Genes (281): ABRACL, ACP3, ACSL4, ACTC1, ADGRL2, ADI1, AHSG, AKAP9, ALAD, ALAS2, ALCAM, ALKBH3, AMMECR1, AMOT, ANKRD31, AP5S1, APEX2, APOE, APOOL, ARAP2, ARL13A, ARMC5, ARMCX5, ARPC5, ATP11C, ATP6AP2, ATRX, BCAN, BCAP31, BEX3, C1GALT1C1, CA2, CA6, CALB1, CAPN6, CCDC167, CCDC71L, CCNL2, CD52, CD99, CDC20, CDIPT, CENPI, CENPX, CES4A, CETN2, CHCHD4, CITED1, CNN3, COL1A1, COQ6, CPE, CSKMT, CT47B1, CTTNBP2, CYLC1, CYP4A22, DAP, DDX3X, DDX3Y, DDX4, DHRS9, DKK1, DMAC2L, DNAH12, DPCD, DYNLT3, EDC3, EEF1D, EEF1G, EFHD2, EFNA1, EFNB2, EIF1AX, EIF1AY, EMB, ENPP4, ERGIC3, EVI5, EXOSC4, FABP5, FADS2, FAM171B, FAM241A, FAM50A, FAXC, FHOD3, FMR1NB, FUNDC2, FZD4, GCNA, GCNT4, GEMIN8, GFER, GLA, GNGT2, GPR34, GSTM3, GTF3A, HCFC1, HCK, HMGA2, HMGN5, HNRNPH2, HPGD, HSD17B10, HSD17B8, ICAM1, IDS, IGF2R, IGFBP6, IL2RG, ISYNA1, ITPKB, JAKMIP2, KCTD12, KIF18B, KIF4A, KLF8, KLHL15, LAMTOR1, LDHA, LIPH, LIPT2, LPAR1, LRCH2, LSM4, MAGEB1, MAGEB16, MCTS1, MED12, MED14, MEIS3, METTL1, MGARP, MID1IP1, MIOX, MMD, MMGT1, MORF4L2, MOSPD1, MRPL12, MRPL28, MRPL36, MRPL43, MSL3, MSN, MTMR8, MYDGF, MYO1E, NANOS1, NBDY, NDUFA1, NDUFB11, NECAP2, NENF, NIF3L1, NKAP, NKRF, NLE1, NME4, NUDT10, NUDT16, NUGGC, NXF2, NXT1, OGFRL1, OGT, OTUD6A, P2RX4, PABIR2, PAGE4, PDK3, PDLIM1, PEBP4, PGRMC1, PHEX, PIN4, PLBD1, PLP2, PMF1, PNMA2, POF1B, PPA1, PQBP1, PRDX4, PRKG1, PRPS1, PSMB5, PSMD10, PTER, PTPMT1, PTPRN, RAB34, RASGRP2, RBMX2, RBP4, REG3G, RNF113A, ROCK1, RPGR, RPL13, RPL36, RPL39, RUVBL1, SAMM50, SAT1, SETX, SHROOM2, SIK1, SLC25A5, SLC36A3, SLC6A20, SLC9A3, SMARCC2, SMC1A, SNX12, SS18L2, SSR4, STAG2, STEEP1, SULT1A1, SVIP, SYCP3, TAMM41, TBCE, TCEAL4, TCEAL8, TCEAL9, TEX11, TEX13A, THOC2, TIGD2, TIMM50, TIMM8A, TIMP2, TKT, TLE7, TM4SF1, TMEM107, TMEM120A, TMEM126B, TMEM243, TMEM47, TMSB15B, TMSB4X, TP53I11, TRAPPC2, TRHDE, TRIB2, TRPT1, TSPAN1, TSPAN6, TUBA4A, TUBA8, TUBG2, TXLNG, UBA1, UBE2A, UBQLN2, UBR1, UPP1, UQCC4, UQCRC1, USP9X, USP9Y, VBP1, VMA21, WDR44, WFDC2, XK, YIPF6, ZBTB33, ZFX, ZFY, ZNF331, ZNF404, ZNF518B, ZNF75D, ZNF81, ZXDB
Column: 13578_2025_1459_MOESM19_ESM.xlsx-Sheet1-Overlap_between_DEGs_and_isoform_related_genes

Genes (117): ADSL, ALDOA, ANP32B, ANP32E, APOO, APTX, ARMC8, ATP5F1A, ATP5F1B, ATP5MC2, ATP5MC3, ATP5MF, ATP5MJ, AURKB, B9D1, BRWD1, CCT6A, CDCA3, CHCHD5, CIB1, CMC2, COA1, COPS6, COX6A1, COX6B1, DBT, DECR1, DPH3, DPH5, DUT, DYNC1I2, EIF2S2, ERI3, ESF1, EXOSC1, FDX2, FOLR1, FUOM, GNL3, GNPTG, GTF2H2, GUK1, HERC5, HMGN3, HNRNPA1, IDH3A, IDH3B, IRF6, LIN37, LYPLA1, LYRM7, MAGT1, METTL26, MICOS10, MORF4L1, MOSPD2, MRPL2, MRPL47, MRPS18A, MRRF, MTCH2, NAA20, NACA, NANS, NDUFA7, NDUFB8, NECAP1, NIFK, NT5C, PHB1, PITPNB, PSMB3, PSMC3, PSMC3IP, PTPN2, RABL3, RBM4, RBX1, RC3H2, RER1, ROCK2, RPL10, RPL11, RPL17, RPL18, RPL26L1, RPL27A, RPL35A, RPL36A, RPL4, RPS11, RPS14, RPS18, RPS24, RPS3, RPS3A, SEC23IP, SLC1A3, SLC37A1, SMIM20, SNRPD1, SNURF, SNX6, SPINT2, SRSF7, TET1, TMEM11, TPM3, TRAPPC13, TRUB2, TSPAN31, TSTD1, UQCRB, UQCRC2, WDR45, WHR1, ZDHHC4
Column: 13578_2025_1459_MOESM19_ESM.xlsx-Sheet1-Overlap_between_AS_genes_and_isoform_related_genes

Genes (35): BDH2, BRCC3, CHM, CNBP, CYC1, DHODH, DTYMK, EIF2S3, ERCC5, FUNDC1, GMPR, GNL3L, GPX4, LAMP2, MACC1, MAP1LC3A, MDH2, NDUFAF3, NDUFS8, P4HA1, PEMT, PHF6, PIGA, RMDN1, RPL13A, RPL22L1, SLC30A2, SNRPN, ST6GALNAC2, THEM4, TIMP1, TMEM42, TRAPPC6A, UROD, YIF1A
Column: 13578_2025_1459_MOESM19_ESM.xlsx-Sheet1-Common_genes_between_DEGs_AS_genes_and_isoform-related_genes

Paper: PMC12392601 (part 2 of 2)
